Gene lists read by software from the paper's tables and supplementary files (Rummagene). Names were converted to human gene symbols, whatever the organism studied; row order is not kept.

Genes (24): CES1 CES2 CYP1A2 CYP2A6 CYP2B6 CYP2C19 CYP2C8 CYP2C9 CYP2D6 CYP2E1 CYP2J2 CYP3A4 CYP3A5 CYP4F2 UGT1A1 UGT1A3 UGT1A4 UGT1A6 UGT1A9 UGT2A3 UGT2B10 UGT2B15 UGT2B4 UGT2B7
Column: v1.xml-Table_1a-DME

Paper: PMC6701468
